Paper: PMC10061173
Gene lists read by software from the paper's tables and supplementary files (Rummagene). Names were converted to human gene symbols, whatever the organism studied; row order is not kept.

Column: JVIM-37-537.nxml--Category
Caption: as required under Minimum Information for Publication of Quantitative Real‐Time PCR Experiments (MIQE)‐precise guidelines. **1**  Primers used for quantitative real‐time PCRAbbreviationsReference genesRHNRPHHPRTRPS5Target genesHGFactCTGFDHDHERLEC1HEPCLYSMD2DZIP
Genes (9): ERLEC1 HNRNPH1 HPRT1 CCN2 LYSMD2 RPS5 DZIP1 DHDH HAMP
